Paper: PMC3191406
Gene lists read by software from the paper's tables and supplementary files (Rummagene). Names were converted to human gene symbols, whatever the organism studied; row order is not kept.

Column: bmjopen-2011-000053.nxml--Gene
Caption: differential expression in MS to the same direction in at least two studies (supplementary **table 2**)  Genes identified as up- or down-regulated in multiple sclerosis in at least three studiesATP7ACCL3CDKN1CHSPA1APLAUREIF4A1NEAT1OGTPTGS2RBBP6TNFAIP3ZMYND8
Genes (11): ATP7A, CCL3, CDKN1C, EIF4A1, HSPA1A, OGT, PLAUR, PTGS2, RBBP6, TNFAIP3, ZMYND8
